Paper: PMC11585558 (part 7 of 7)
Gene lists read by software from the paper's tables and supplementary files (Rummagene). Names were converted to human gene symbols, whatever the organism studied; row order is not kept.

Column: 41467_2024_54547_MOESM10_ESM.xlsx-LFSMB1R-PDX-Merged-Clone1_n
Genes (1917): AAMP, AAR2, AASDHPPT, ABCA2, ABCF2, ABCF3, ABHD14B, ABI2, ABRACL, ABRAXAS1, ABTB1, ABTB2, ABTB3, ACAA1, ACAA2, ACAT1, ACAT2, ACBD6, ACD, ACKR3, ACLY, ACOT13, ACOX3, ACSF3, ACTG1, ACTL6B, ACTN1, ACTR1A, ACTR1B, ACTR2, ACYP2, ADAMTS6, ADAMTS7, ADAR, ADARB1, ADH5, ADK, ADRM1, ADSL, AFG3L2, AHCY, AHCYL1, AHDC1, AIFM1, AIP, AIRIM, AK2, AK3, AKAP1, AKAP11, AKAP8L, AKR1B1, AKR7A2, AKT1S1, AKT2, ALDH1A3, ALDH1B1, ALDH6A1, ALDH7A1, ALG2, ALG3, ALKBH7, AMER2, ANAPC13, ANGPTL2, ANKRD10, ANKRD13D, ANKRD16, ANKRD17, ANKRD27, ANKZF1, AP1B1, AP2A1, AP2A2, AP2M1, AP2S1, APBA2, APBB1, APBB3, APC2, APEH, APEX1, APEX2, APH1A, APRT, AQR, ARCN1, ARF4, ARF5, ARFGAP3, ARFIP1, ARFIP2, ARGLU1, ARHGAP12, ARHGDIA, ARHGEF1, ARHGEF26, ARHGEF3, ARHGEF7, ARHGEF9, ARID4B, ARL13B, ARL2, ARL2BP, ARL5B, ARLN, ARMCX2, ARNT, ARPC2, ARPC5, ARRB1, ASB13, ASF1A, ASL, ASMTL, ASPSCR1, ATF6B, ATG10, ATG3, ATIC, ATM, ATN1, ATOH1, ATOSA, ATOX1, ATP5F1A, ATP5F1C, ATP5F1D, ATP5MC1, ATP5MF, ATP5MG, ATP5PB, ATP5PD, ATP5PF, ATP5PO, ATP6V0D1, ATP6V0E1, ATP6V1A, ATP6V1G1, ATP6V1G2, ATPAF1, ATRX, ATXN10, AUP1, AVL9, B3GALT6, B4GALT3, B9D1, BABAM1, BABAM2, BAD, BAG1, BAG6, BAIAP2, BANP, BAP1, BAX, BAZ1A, BAZ1B, BCAR1, BCCIP, BCKDHA, BCL2L12, BDH1, BDH2, BEND5, BEX2, BEX4, BIRC6, BLCAP, BLOC1S4, BLVRB, BMERB1, BMPR2, BMS1, BNIP3, BNIP3L, BOC, BOD1, BOK, BOLA2B, BORCS8, BPHL, BPTF, BRD3, BRI3, BRK1, BTF3, BTF3L4, BTG2, BUD23, BZW1, C12orf57, C15orf40, C19orf12, C19orf53, C1QBP, C1orf174, C20orf96, C22orf39, C3orf22, C3orf38, C5orf24, C9orf78, C9orf85, CAAP1, CABIN1, CACYBP, CADM1, CALD1, CAMK2B, CAMK2N1, CAMLG, CAMTA1, CAP1, CAPRIN1, CAPZA1, CAPZB, CARHSP1, CAT, CBFA2T2, CBFA2T3, CBR1, CC2D1A, CCDC117, CCDC127, CCDC14, CCDC169, CCDC86, CCDC88C, CCND1, CCND2, CCNG1, CCNJL, CCNL1, CCS, CCT3, CCT6A, CCZ1, CD164, CD320, CD46, CDC123, CDC16, CDC23, CDC34, CDC37L1, CDC42, CDC42EP4, CDCA7L, CDH22, CDK6, CDKN2AIP, CEBPZOS, CELF1, CELF4, CENPH, CEP15, CEP63, CEP85L, CEP95, CFAP68, CFDP1, CHADL, CHAF1B, CHAMP1, CHCHD10, CHCHD3, CHD2, CHD4, CHERP, CHGA, CHGB, CHKA, CHKB, CHLSN, CHMP1A, CHMP2A, CHMP4B, CHPF, CHRFAM7A, CHST13, CIAO2A, CIB1, CITED2, CLCN4, CLDND2, CLTC, CMIP, CNFN, CNIH2, CNOT3, CNOT8, CNOT9, CNR1, COA3, COA5, COG1, COG5, COLGALT2, COMMD2, COMMD6, COPB1, COPB2, COPG1, COPS4, COQ10B, COQ4, COQ8A, COQ9, COX16, COX4I1, COX5A, COX5B, COX6B1, COXFA4, CPNE1, CPSF3, CPT1C, CPXM1, CPZ, CRACD, CRELD1, CRELD2, CRHR1, CRIP1, CRIP2, CRIPT, CRK, CRLF1, CROCC, CRYBG3, CSDE1, CSKMT, CSNK1E, CSNK2A1, CSNK2B, CSTF3, CTBP1, CTBS, CTDSPL2, CTNNA1, CTNNB1, CTNNBIP1, CTNNBL1, CTSC, CTSF, CUEDC1, CUL4A, CUTA, CUX1, CWF19L2, CXADR, CXCR4, CYB5B, CYB5R4, CYFIP1, CYP4V2, DAAM1, DACH1, DAD1, DAGLA, DAP3, DAPK3, DAPL1, DARS1, DBNDD1, DCAF11, DCAF12, DCAF6, DCAF7, DCAF8, DCC, DCLRE1B, DCPH1, DCPS, DCTPP1, DCUN1D1, DCXR, DDB1, DDOST, DDT, DDX17, DDX21, DDX24, DDX27, DEGS1, DERA, DFFA, DGCR6L, DGKG, DGUOK, DHCR24, DHDDS, DHTKD1, DHX15, DHX30, DHX34, DHX36, DHX40, DHX57, DIP2A, DLD, DMAC1, DMAC2L, DMAP1, DNAAF2, DNAH14, DNAH17, DNAJA2, DNAJA3, DNAJB4, DNAJC12, DNAJC15, DNAJC4, DNLZ, DNPEP, DNPH1, DOK7, DOLPP1, DPM3, DPYSL5, DRAP1, DRC11, DRD2, DST, DTD1, DTWD1, DUS3L, DUSP11, DUSP12, DUSP5, DVL3, DYNC2I2, DYNLL2, DYNLT2, DYNLT2B, DYRK1B, E2F4, EBNA1BP2, EBPL, ECE2, ECH1, ECSIT, EDF1, EEF1A1, EEF1B2, EEF2, EEFSEC, EGLN2, EHD1, EI24, EID1, EIF1AX, EIF2A, EIF2S2, EIF2S3, EIF3C, EIF3D, EIF3F, EIF3G, EIF3I, EIF3J, EIF3K, EIF3L, EIF3M, EIF4A1, EIF4A3, EIF4E, EIF4E2, EIF5B, EIF6, ELAC2, ELAVL1, ELAVL3, ELL, ELMO1, ELN, ELOB, ELP2, EMC10, EMC4, EMC6, EMG1, EMP2, ENOPH1, ENTPD2, ENTREP3, EOLA2, EPB41L4B, EPC1, ERCC1, ERCC2, ERCC5, ERCC8, ERG28, ERGIC2, ERGIC3, ERH, ETFA, ETFB, ETHE1, ETV6, EXD3, EXOC2, EXOC3L1, EXOC4, EXOSC5, EXOSC7, EXTL2, FAAP20, FAF1, FAHD2B, FAIM, FAM110A, FAM162A, FAM171A1, FAM177A1, FAM220A, FAM32A, FAM3A, FARSA, FARSB, FASTKD4, FAU, FBH1, FBL, FBXO3, FBXO7, FBXO9, FDFT1, FDPS, FDX1, FH, FIBP, FIP1L1, FIS1, FKBP10, FKBP7, FKBP8, FLAD1, FLNB, FMC1-LUC7L2, FN3K, FNBP1L, FNDC3A, FNIP2, FOXO6, FOXS1, FPGS, FRMD4B, FRYL, FTL, FUBP3, FUCA2, FUNDC2, FYRD1, FZD7, G3BP1, G6PD, GAA, GAB1, GABARAP, GABARAPL2, GADD45GIP1, GAPDH, GAPVD1, GARIN5A, GARRE1, GART, GATD1, GATD3, GCAT, GCK, GCSH, GDAP1L1, GDE1, GET3, GFER, GFRA1, GHITM, GID8, GIGYF2, GINS2, GLB1, GLG1, GLI2, GLO1, GLRB, GLUL, GMPR, GNAI1, GNAI3, GNG5, GNG7, GNPDA1, GOLGA2, GOLIM4, GOLPH3, GOLT1B, GPALPP1, GPATCH11, GPATCH4, GPATCH8, GPBP1, GPI, GPR137, GPR68, GPR78, GPRC5C, GPRIN1, GPS1, GPS2, GPSM1, GPX7, GRAMD1A, GREB1L, GRHPR, GRIA2, GRN, GRPEL1, GRWD1, GSE1, GSN, GSTK1, GSTM2, GSTP1, GTF2A2, GTF2F1, GTF2F2, GTF2H1, GTF2H2C, GTF2H5, GTF3C1, GTF3C3, GTF3C6, GUF1, GZF1, H1-0, H2AC25, H2BC12, H2BC15, HADHA, HADHB, HARS1, HAUS1, HAUS4, HCFC1, HDAC2, HDDC2, HDHD2, HDLBP, HENMT1, HERC2, HES6, HIBADH, HIGD1A, HIGD2A, HIKESHI, HINFP, HIVEP3, HLA-E, HMCES, HMG20B, HMGA1, HMGCR, HMGCS1, HMGN3, HMOX2, HMX1, HNRNPA3, HNRNPAB, HNRNPD, HNRNPF, HNRNPK, HNRNPR, HNRNPU, HOMER3, HOXA7, HPRT1, HSD11B2, HSD17B10, HSD17B7, HSPA14, HSPBP1, HSPD1, HUWE1, HYPK, IARS2, IDH1, IDH2, IDH3B, IDI1, IFT22, IFT27, IFT52, IFTAP, IGBP1, IGLON5, IGSF11, IGSF8, ILF3, IMMP2L, IMP3, IMPDH2, ING4, INKA2, INO80E, INSIG1, INSM2, INTS14, INTS4, IPO5, IRGQ, ISG20L2, ISOC1, IST1, ITGA6, ITPK1, ITPRID2, IVD, JARID2, KAT6B, KBTBD6, KCND3, KCNT2, KCTD18, KDELR2, KDM5B, KEAP1, KGD4, KHDC4, KIF1A, KIF1B, KIF26A, KIF2A, KIF5C, KIFAP3, KLHDC2, KLHDC3, KLHDC8A, KLHL24, KLHL8, KMT2C, KMT2E, KNOP1, KPNA6, KPTN, KRI1, L3MBTL4, LAGE3, LAMC1, LAMP2, LAMTOR1, LAP3, LAS1L, LATS1, LCNL1, LDHB, LDOC1, LEF1, LENG8, LHX1, LIG1, LIMD2, LMO4, LPAR2, LPP, LRATD1, LRCH1, LRP3, LRP6, LRPPRC, LRRC40, LRRC41, LRRC47, LRRC57, LRRFIP1, LSM12, LSM2, LSM6, LSM7, LTC4S, LUC7L3, LYSET, MAD1L1, MAEA, MAGED1, MAGEF1, MAGEH1, MAGOH, MAML1, MAML2, MANF, MAP1LC3A, MAP2K1, MAP2K2, MAP2K3, MAP2K6, MAP4K4, MAP7D1, MAP9, MAPK1, MAPK6, MAPK9, MAPKAP1, MARCHF6, MARCKS, MARCKSL1, MATR3, MBTD1, MC5R, MCAT, MCC, MCM2, MCM5, MCM6, MCM7, MCOLN1, MCTS1, MDFI, MDGA1, ME2, MEA1, MED10, MED13, MED16, MED19, MED25, MED27, MED28, MED4, MED6, MEGF8, MEIS3, MESD, METTL13, METTL5, METTL9, MFAP1, MFN1, MGLL, MIB1, MICAL1, MICALL2, MIEN1, MIER1, MIGA1, MIIP, MIMS2, MINDY2, MKNK2, MKRN2, MKRN3, MLF1, MLX, MMP11, MMUT, MOCS2, MORF4L1, MOSPD3, MPC1, MPC2, MPG, MPLKIP, MPRIP, MPST, MPV17, MRFAP1, MRFAP1L1, MRPL10, MRPL11, MRPL14, MRPL16, MRPL19, MRPL2, MRPL20, MRPL21, MRPL22, MRPL24, MRPL27, MRPL28, MRPL3, MRPL34, MRPL36, MRPL37, MRPL4, MRPL40, MRPL41, MRPL43, MRPL50, MRPL52, MRPL55, MRPL57, MRPS14, MRPS15, MRPS16, MRPS18A, MRPS21, MRPS23, MRPS26, MRPS30, MRPS35, MRPS6, MRRF, MSANTD4, MSH2, MSH3, MSH6, MSI2, MSL1, MSMO1, MSRB2, MSTO1, MT-ATP6, MT-ATP8, MT-CO1, MT-CO2, MT-CO3, MT-CYB, MT-ND1, MT-ND2, MT-ND3, MT-ND4, MT-ND4L, MT-ND5, MT-ND6, MTERF4, MTFR1L, MTG1, MTHFD2L, MTMR2, MTRES1, MTREX, MVB12A, MVD, MVP, MXI1, MYADM, MYCL, MYH10, MYL12B, MYO7A, MYOZ3, MYPOP, NAA10, NAA15, NAA35, NAA38, NAE1, NAF1, NAP1L4, NAPA, NARF, NASP, NAV2, NBPF15, NCAM1, NCAPH2, NCBP1, NCK1, NCOA4, NDFIP2, NDN, NDRG3, NDST3, NDUFA1, NDUFA10, NDUFA11, NDUFA13, NDUFA3, NDUFA5, NDUFA6, NDUFA9, NDUFAB1, NDUFAF2, NDUFAF4, NDUFB10, NDUFB11, NDUFB3, NDUFB5, NDUFB6, NDUFC1, NDUFS2, NDUFS3, NDUFS4, NDUFS5, NDUFS6, NDUFS7, NDUFS8, NDUFV1, NDUFV2, NDUFV3, NECAP1, NEDD8, NEFH, NEK7, NELFE, NENF, NEU1, NFATC1, NFKBIB, NFYA, NGFR, NGRN, NHP2, NICOL1, NIP7, NIPA2, NIPSNAP1, NIPSNAP2, NIT2, NKTR, NLGN4X, NMD3, NME1, NME1-NME2, NME3, NME7, NMRAL1, NMT1, NOB1, NOC2L, NOL11, NOLC1, NONO, NOP10, NOP16, NOP2, NOP53, NOSIP, NPAT, NPDC1, NPEPPS, NPM1, NPTX2, NRBP1, NRDC, NRIP2, NSA2, NSL1, NSMCE1, NSUN5, NT5C, NT5C3B, NT5DC1, NTM, NTMT1, NTNG2, NTRK3, NUCLEOLIN, NUDCD2, NUDT10, NUDT16, NUDT4, NUDT9, NUFIP1, NUMA1, NUP42, NUP62, NUTF2, NXT1, OCIAD1, OCIAD2, OLFM1, OPCML, OPHN1, ORAI2, ORC4, ORC5, OSBPL1A, OSTC, OXA1L, PAAF1, PABPN1, PACC1, PACSIN2, PAF1, PAFAH1B1, PAFAH1B2, PAFAH1B3, PAICS, PAIP2, PAPSS1, PAQR4, PARD6A, PARK7, PARN, PARP2, PARP6, PAXX, PBDC1, PCBP3, PCBP4, PCCA, PCCB, PCDHB2, PCF11, PCGF1, PCGF3, PCMTD2, PCYT2, PDAP1, PDCD10, PDCD5, PDCD6, PDE5A, PDIA4, PDIA5, PDPN, PDRG1, PEA15, PEMT, PET100, PEX19, PFDN2, PFDN6, PFN1, PGAM2, PGAP4, PGK1, PGM1, PGM2, PGRMC2, PHACTR4, PHAX, PHB2, PHF14, PHF3, PHF5A, PHIP, PHYH, PI4KB, PIAS4, PIGX, PIH1D1, PIK3R1, PILRB, PIN4, PIP4P1, PITPNB, PITRM1, PJA2, PKN1, PLCG1, PLCH2, PLEKHA5, PLEKHB2, PLEKHJ1, PLIN3, PLPP1, PLPPR1, PLXNB2, PM20D2, PMPCA, PMS1, PMVK, PNISR, PNKD, PNMA2, PNPLA2, PNPLA4, PODXL2, POGK, POGZ, POLD2, POLDIP2, POLDIP3, POLM, POLR1C, POLR1D, POLR1E, POLR1H, POLR2F, POLR2H, POLR2I, POLR2L, POM121, POU6F2, PPDPF, PPFIA1, PPID, PPIG, PPIH, PPIL3, PPOX, PPP1CB, PPP1R35, PPP1R3E, PPP1R7, PPP2R1A, PPP2R2C, PPP3R1, PPP4C, PPP4R3A, PPP5C, PPP6C, PPP6R1, PPP6R2, PQBP1, PRAME, PRCC, PRDX1, PRDX2, PRDX3, PRDX5, PREP, PREPL, PREX1, PRKACB, PRKAR1A, PRKAR1B, PRKAR2A, PRLR, PRMT1, PRMT2, PRMT2IP, PRMT5, PRMT6, PRP4K, PRPF3, PRPF31, PRPF38B, PRPF6, PRPSAP2, PRR14, PRR3, PRRC2C, PRXL2A, PSMA1, PSMA5, PSMA7, PSMB1, PSMB5, PSMB6, PSMC4, PSMC5, PSMD11, PSMD2, PSMD4, PSMD5, PSMD7, PSMD8, PSME2, PSME3IP1, PSMG1, PSMG2, PSMG4, PTCH2, PTGDS, PTGES2, PTGR1, PTP4A3, PTPN12, PTPN18, PTPRA, PTPRK, PTPRN2, PTPRS, PTRH2, PTTG1IP, PUM1, PURA, PURG, PXYLP1, QSOX1, QTRT2, RAB11A, RAB11B, RAB14, RAB18, RAB1A, RAB39B, RAB3A, RAB8B, RABAC1, RACK1, RAD1, RAD50, RARS2, RASD1, RBFOX3, RBM17, RBM38, RBM42, RBM7, RBM8A, RBMS1, RBP1, RBPJ, RBX1, RDH14, RECQL, REX1BD, REXO2, RFNG, RGL1, RGL2, RGMA, RGS12, RHOBTB1, RING1, RIOK1, RIOK3, RIOX2, RIPOR2, RIPPLY2, RMI2, RNASEH2C, RNF113A, RNF121, RNF130, RNF14, RNF146, RNF166, RNF20, RNF212, RNF216, RNF220, RNF25, RNF38, RNF5, RO60, ROGDI, ROR1, RPA1, RPA2, RPA3, RPAIN, RPAP2, RPF2, RPIA, RPL10, RPL10A, RPL11, RPL12, RPL13, RPL13A, RPL14, RPL15, RPL17, RPL18A, RPL19, RPL21, RPL22, RPL22L1, RPL23, RPL24, RPL26, RPL26L1, RPL27, RPL28, RPL29, RPL3, RPL31, RPL32, RPL34, RPL35, RPL35A, RPL36, RPL36A, RPL36AL, RPL37, RPL37A, RPL38, RPL39, RPL4, RPL5, RPL7A, RPL7L1, RPLP2, RPRD1A, RPS10, RPS11, RPS12, RPS13, RPS14, RPS15A, RPS16, RPS18, RPS19, RPS2, RPS21, RPS23, RPS24, RPS25, RPS27, RPS27A, RPS28, RPS29, RPS3, RPS3A, RPS4X, RPS5, RPS6, RPS7, RPS8, RPS9, RPSA, RPUSD1, RPUSD2, RRN3, RRP36, RRP9, RSF1, RSL1D1, RSRP1, RSU1, RTRAF, RUBCN, RUFY1, RUFY3, RUVBL1, RWDD1, RXRA, S100A6, S100PBP, SAAL1, SAMTOR, SAP18, SAP30BP, SART1, SAT2, SATB1, SCAF1, SCAMP2, SCAND1, SCCPDH, SCG5, SCHIP1, SCN5A, SCNM1, SCO2, SCP2, SCRN2, SCRN3, SDHA, SDHAF4, SDHC, SDHD, SEC11C, SEC13, SEC22A, SEC22C, SEC23B, SEC24B, SEC24C, SEC61A1, SELENOH, SELENOK, SELENOW, SEMA4C, SEMA6A, SEMA6D, SENP5, SENP7, SEPHS2, SEPTIN10, SERBP1, SERF2, SERINC1, SERP1, SERPINB1, SERPINF1, SERPING1, SETDB1, SEZ6L, SF3A1, SF3A3, SF3B1, SF3B2, SF3B3, SF3B5, SF3B6, SFXN4, SGSM3, SH3BP4, SH3GLB1, SH3PXD2B, SHFL, SIAH2, SIK1, SIKE1, SIMC1, SINHCAF, SIRAL1, SIRT2, SIRT6, SKI, SKIC2, SKIC8, SKP1, SLAIN2, SLBP, SLC10A3, SLC14A1, SLC25A12, SLC25A22, SLC25A33, SLC25A39, SLC25A5, SLC25A6, SLC29A4, SLC2A8, SLC30A6, SLC30A9, SLC31A1, SLC35H1, SLC36A4, SLC39A1, SLC39A7, SLC44A2, SLC50A1, SLC8A2, SLIRP, SLX9, SMAP1, SMARCA2, SMARCB1, SMARCE1, SMCO4, SMDT1, SMG5, SMG7, SMIM12, SMIM26, SMNDC1, SMPD2, SMS, SNAP23, SNAP29, SND1, SNF8, SNRNP25, SNRNP27, SNRNP40, SNRNP70, SNRPA, SNRPA1, SNRPB2, SNRPD1, SNRPD2, SNRPD3, SNU13, SNX17, SNX4, SORD, SOX12, SOX2, SOX3, SOX4, SOX9, SPAG7, SPATA33, SPG7, SPHK1, SPHK2, SPNS1, SPSB3, SPSB4, SPX, SREBF2, SREK1, SRI, SRP14, SRP19, SRP54, SRP72, SRPRB, SRRM2, SRSF1, SRSF11, SRSF3, SRSF4, SRSF7, SS18, SSB, SSBP2, SSBP3, SSR1, SSR3, SSR4, SSRP1, SSU72, ST13, ST3GAL4, ST7, STAG2, STAM, STARD3NL, STARD7, STAT1, STAU1, STK32C, STK38L, STK4, STMN2, STOML2, STRAP, STRN4, STT3A, STX1B, STYXL1, SUCLG1, SUGT1, SUMO1, SUN2, SUPT16H, SUPT3H, SUPT4H1, SURF2, SURF4, SURF6, SYAP1, SYCE1L, SYF2, SYMPK, SYNCRIP, SYNGR2, SYT7, TADA3, TAF1, TAF11, TAF12, TAF6, TAF9, TAF9B, TALDO1, TARS2, TASOR, TBC1D14, TBC1D17, TBC1D9B, TBCA, TBL1XR1, TCAF1, TCEAL2, TCEAL4, TCEAL8, TCEAL9, TCERG1L, TCF25, TCF7L2, TCP1, TEAD2, TEF, TFAM, TFAP4, TFDP2, TFG, TFIP11, TFPT, TGFB1I1, TGFB2, TGIF1, THAP11, THAP7, THOC6, THRA, THYN1, TIGD1, TIMM10, TIMM17A, TIMM50, TIMMDC1, TIPIN, TLE3, TM7SF2, TMA16, TMED10, TMED3, TMEFF1, TMEM106B, TMEM108, TMEM123, TMEM126A, TMEM128, TMEM131L, TMEM144, TMEM145, TMEM160, TMEM165, TMEM175, TMEM177, TMEM184B, TMEM230, TMEM243, TMEM256, TMEM259, TMEM50B, TMEM69, TMEM97, TMEM98, TMUB2, TMX1, TNFRSF21, TNPO3, TNRC6A, TNRC6B, TOB2, TOLLIP, TOMM22, TOMM7, TOP1, TOPORS, TOR1AIP1, TP53RK, TP53TG3D, TPGS1, TPGS2, TPR, TPRKB, TPT1, TRAF7, TRAP1, TRAPPC1, TRAPPC12, TRAPPC2L, TRAPPC4, TRAPPC6A, TREX1, TRIM24, TRIM73, TRIO, TRIP6, TRMT1, TRMT10C, TRMT112, TRMT2A, TRMT61A, TRMU, TRO, TRUB2, TSEN15, TSEN34, TSG101, TSGA10, TSKU, TSLIG2, TSLIG3A, TSPAN4, TSPAN5, TSPYL4, TSPYL5, TSSC4, TTC1, TTC5, TTLL1, TTLL12, TUBD1, TUBGCP2, TUBGCP5, TUFM, TULP3, TWIST2, TXN, TXN2, TXNL1, TXNL4A, TXNRD3, UBA1, UBA52, UBAC1, UBAP1, UBAP2L, UBASH3B, UBE2D1, UBE2D4, UBE2E1, UBE2G2, UBE2L3, UBE2QL1, UBE2V1, UBE3A, UBL5, UBL7, UBLCP1, UBN1, UBQLN4, UBXN1, UBXN2A, UBXN6, UBXN7, UCHL3, UCHL5, UCK2, UFD1, UFSP2, UHMK1, ULK3, UMPS, UNC45A, UNC50, UPF3B, UQCC2, UQCC4, UQCC5, UQCR10, UQCRC1, UQCRC2, UQCRH, URI1, UROS, USO1, USP13, USP16, USP42, USP5, USP9X, USPL1, UTP6, UXT, VAMP2, VAPB, VDAC2, VPS16, VPS4A, VPS4B, VPS51, VPS52, VPS72, VSTM4, WBP4, WDCP, WDR12, WDR18, WDR46, WDR5B, WDR70, WDR74, WDR75, WDR77, WDR81, WDR91, WDTC1, WHR1, WIPF1, WIPI2, WNT4, WWOX, WWTR1, XIAP, XPA, XPNPEP3, XRCC1, XRCC6, XTBD1, YAE1, YAP1, YARS2, YIF1A, YIPF3, YKT6, YPEL1, YPEL3, YTHDC2, YTHDF1, YWHAB, YWHAE, ZBED1, ZBED8L, ZBTB17, ZBTB25, ZC3H15, ZC3H7B, ZCCHC17, ZCCHC3, ZCCHC9, ZDHHC4, ZFP36L1, ZFPL1, ZGPAT, ZMAT2, ZMAT5, ZMPSTE24, ZMYND11, ZMYND19, ZNF135, ZNF141, ZNF146, ZNF189, ZNF207, ZNF260, ZNF277, ZNF280D, ZNF32, ZNF384, ZNF423, ZNF428, ZNF429, ZNF493, ZNF500, ZNF507, ZNF512, ZNF576, ZNF580, ZNF581, ZNF593, ZNF618, ZNF644, ZNF672, ZNF721, ZNF738, ZNF76, ZNF766, ZNF770, ZNF771, ZNF791, ZNF830, ZNF91, ZNHIT1, ZNHIT3, ZRANB2, ZSCAN18, ZSCAN30, ZSWIM7, ZXDC

Column: 41467_2024_54547_MOESM10_ESM.xlsx-LFSMB1R-PDX-Merged-Clone3_n
Genes (1910): AAAS, AARS1, ABHD12, ABHD16A, ABHD2, ABI1, ABL2, ACAP2, ACBD7, ACOT7, ACSL1, ACYP1, ADAM22, ADAM23, ADAMTS4, ADD2, ADGRL3, ADI1, ADIPOR1, ADM2, ADPRS, AFAP1, AGO2, AGPAT2, AGPAT5, AGT, AGTPBP1, AHSA1, AIG1, AKIRIN2, AKR1A1, AKR1C1, ALAS1, ALDH3A2, ALDOC, ALG1, ALG8, ALKBH2, ALYREF, AMFR, AMOTL2, ANAPC11, ANAPC15, ANAPC16, ANAPC5, ANAPC7, ANK2, ANKAR, ANKDD1A, ANKMY1, ANKRA2, ANKRD11, ANKRD13A, ANKRD46, ANKRD52, ANKRD65, ANLN, ANO6, ANP32B, ANP32E, ANXA2, ANXA5, ANXA6, AP1S2, AP2B1, AP3D1, AP3M2, AP5S1, APC, APH1B, APIP, APLP1, APMAP, APOL2, APOL4, APOLD1, APP, APPL2, AQP5, ARC, ARF1, ARF3, ARHGAP11A, ARHGAP11B, ARHGAP17, ARHGAP21, ARHGAP26, ARHGAP33, ARHGAP9, ARHGDIG, ARHGEF2, ARHGEF39, ARHGEF6, ARID2, ARL1, ARL4A, ARL4C, ARL4D, ARL6IP1, ARL6IP4, ARL6IP6, ARMC1, ARMCX3, ARPC3, ARPC4, ARSB, ASB8, ASCC2, ASF1B, ASH2L, ASNS, ASPH, ASPM, ASRGL1, ASTN2, ASXL3, ATAD2, ATF2, ATF3, ATF4, ATF5, ATF7IP, ATG101, ATG13, ATP11A, ATP13A1, ATP13A2, ATP1A3, ATP23, ATP2A2, ATP2B1, ATP2C1, ATP5F1B, ATP5F1E, ATP5MC2, ATP5ME, ATP5MK, ATP6AP1, ATP6AP2, ATP6V0A2, ATP6V0B, ATP6V0C, ATP6V0E2, ATP6V1B2, ATP6V1C1, ATP6V1H, ATP8A1, ATRAID, ATRN, ATXN2, ATXN2L, ATXN7L2, ATXN7L3B, AURKA, AURKB, AZIN1, B2M, B3GALNT1, B3GAT3, B3GNT5, B4GALNT1, BAG2, BAG5, BAHD1, BANF1, BARD1, BARHL1, BAZ2A, BBIP1, BCAP29, BCAP31, BCAS2, BCHE, BCL6B, BCL7A, BCS1L, BEND3, BEX1, BEX3, BHLHE22, BHMT2, BICD1, BIN3, BIRC5, BLM, BLMH, BLOC1S1, BLOC1S6, BLTP3B, BNIP1, BOP1, BORA, BRAP, BRD8, BRD9, BRF2, BSCL2, BSG, BTG1, BTG3, BUB1, BUB1B, BUB3, BUD31, C12orf75, C12orf76, C18orf21, C18orf32, C1orf35, C21orf58, C2orf76, C3orf70, C4orf46, C5orf15, C5orf34, C8orf33, C8orf82, C8orf88, C9orf72, CA14, CACFD1, CACNA2D1, CADM2, CALCOCO1, CALM1, CALM2, CALM3, CALR, CAMK4, CAMSAP2, CAND1, CANT1, CARD8, CBR3, CBX1, CBX3, CBX5, CCAR2, CCDC122, CCDC15, CCDC167, CCDC18, CCDC191, CCDC25, CCDC3, CCDC59, CCDC71, CCDC92, CCER2, CCNA1, CCNA2, CCNB1, CCNB2, CCNG2, CCNH, CCNI, CCSER2, CCT2, CCT5, CCT7, CCZ1B, CD151, CD163L1, CD248, CD276, CD47, CD63, CD83, CD99, CD99L2, CDC20, CDC25B, CDC25C, CDC27, CDC45, CDCA2, CDCA3, CDCA5, CDCA8, CDH18, CDH7, CDHR3, CDK1, CDK17, CDK19, CDK2, CDK2AP1, CDK4, CDK5RAP2, CDK5RAP3, CDKAL1, CDKN1A, CDKN1B, CDKN2C, CDKN2D, CDKN3, CDT1, CEBPG, CELF2, CEMIP2, CENPA, CENPE, CENPF, CENPL, CENPM, CENPN, CENPO, CENPU, CENPV, CENPW, CEP152, CEP170, CEP192, CEP57L1, CEP70, CERS5, CFAP36, CFLAR, CGGBP1, CHAC1, CHCHD2, CHCHD5, CHD1, CHD3, CHD7, CHD9, CHEK2, CHIC2, CHML, CHMP7, CHODL, CHPT1, CHRAC1, CIAO2B, CIAPIN1, CIBAR1, CIP2A, CIRBP, CISD2, CIT, CKAP2, CKAP2L, CKAP4, CKAP5, CKLF, CKS1B, CKS2, CLASP2, CLDND1, CLEC18A, CLEC18B, CLIC1, CLIC4, CLIP1, CLK1, CLN8, CLPB, CLSPN, CLSTN1, CLSTN2, CLU, CMTM7, CNIH4, CNN3, CNOT10, CNOT2, CNOT7, CNPY1, CNPY2, CNPY4, CNRIP1, CNTFR, CNTLN, CNTN4, CNTRL, COA1, COL11A1, COL21A1, COL6A1, COL9A1, COMMD1, COMMD4, COMMD5, COPA, COPE, COPS5, COPS8, COPZ1, COQ5, COQ7, COQ8B, CORO1A, CORO1C, COTL1, COX11, COX14, COX17, COX19, COX6A1, COX6C, COX8A, COXFA4L2, CPE, CPM, CPNE3, CPQ, CPSF1, CPSF6, CRADD, CREB3L2, CREB5, CRKL, CRTAP, CRYAB, CS, CSE1L, CSPP1, CSRNP3, CSRP2, CST3, CSTPP1, CTCF, CTDSP2, CTSB, CTSL, CTTNBP2, CYC1, CYP7B1, CYREN, CYTH2, CZIB, DAZAP2, DBF4, DBI, DBN1, DBNL, DBR1, DCAF13, DCAF15, DCLK2, DCP2, DCTD, DCTN2, DCTN3, DCTN6, DDAH2, DDHD1, DDHD2, DDIT3, DDIT4, DDR1, DDX1, DDX10, DDX11, DDX23, DDX31, DDX39A, DDX42, DDX54, DDX55, DDX56, DECR1, DEK, DENR, DEPDC1, DEPDC1B, DERL2, DGAT2, DGCR2, DHRS4, DHRS4L2, DHX9, DIABLO, DIAPH3, DLGAP3, DLGAP5, DLL3, DMPK, DMXL2, DNAAF5, DNAJA1, DNAJB1, DNAJB12, DNAJB5, DNAJC1, DNAJC17, DNER, DNM1L, DNMT3B, DOCK1, DOK5, DPH6, DPP7, DPYSL2, DPYSL4, DRAM2, DSCC1, DSEL, DTL, DTNA, DTX1, DTX3, DTYMK, DUSP1, DUSP26, DUSP6, DXO, DYNC1H1, DYNC1LI2, DYNLL1, E2F5, E2F6, E2F7, EBAG9, EBF1, ECHDC1, ECI2, ECPAS, ECRG4, ECT2, EDARADD, EEA1, EEF1AKMT2, EEF1AKMT3, EEF1D, EFCAB14, EFNA5, EGFR, EGR1, EHBP1, EID3, EIF1, EIF2B1, EIF2B5, EIF3E, EIF3H, EIF4B, EIF4EBP1, EIF4EBP2, EIF4G2, EIF5A, ELAVL2, ELAVL4, ELK3, ELMOD2, ELOA, ELOC, ELP3, EMC7, EMC9, EMD, EMID1, EMILIN1, EMILIN3, EMP3, ENAH, ENO2, ENY2, EPB41L2, EPDR1, EPHA3, EPHX1, EPHX2, EPS15L1, EPS8, ERBB4, ERI2, ERI3, ERICH1, ERP29, ESCO2, ESD, ESPL1, ETV1, EXOC7, EXOSC4, EXOSC8, EXPH5, EYA1, EYS, EZH2, EZR, FAABTP, FABP3, FABP5, FABP7, FAIM2, FAM110B, FAM114A1, FAM133B, FAM13B, FAM184A, FAM204A, FAM20C, FAM216A, FAM219A, FAM219B, FAM228B, FAM76B, FAXC, FBLN1, FBXL5, FBXL7, FBXO21, FBXO5, FBXW8, FEZ1, FHOD3, FIRRM, FJX1, FKBP1A, FKBP4, FLNC, FNBP4, FNTA, FOXJ3, FOXM1, FOXN2, FOXN4, FRMD4A, FSCN1, FSD1, FTH1, FUS, FXYD6, FZD3, FZR1, G0S2, GABPA, GADD45G, GAL, GALNT1, GALNT7, GAMT, GANAB, GAP43, GAS1, GAS2L3, GAS6, GATM, GCN1, GDAP1, GDI1, GEM, GEMIN7, GET1, GFUS, GGCX, GGH, GINS4, GJC1, GLE1, GLIPR2, GLTP, GLYR1, GNB1, GNB2, GNG10, GNG3, GNPAT, GOLGA1, GOLGA3, GOLGA7, GOT1, GPAA1, GPAT4, GPC2, GPCPD1, GPM6A, GPM6B, GPN3, GPR143, GPR173, GPRIN3, GPT2, GPX4, GRIA4, GRIK2, GRINA, GSPT1, GSR, GSS, GSTO1, GTF2H3, GTF2I, GTSE1, GUSB, H1-10, H1-2, H1-3, H1-4, H1-5, H2AC16, H2AC8, H2AX, H2AZ1, H2AZ2, H2BC13, H2BC26, H3-3B, H3C2, H3C4, H4C3, HAP1, HAUS5, HAUS6, HAUS8, HERPUD1, HEXB, HEXIM1, HILPDA, HIVEP1, HIVEP2, HJURP, HK1, HLA-A, HLA-B, HLA-C, HLA-DMA, HMBOX1, HMG20A, HMGB1, HMGB2, HMGB3, HMGCLL1, HMGN1, HMGN2, HMGXB4, HMMR, HMOX1, HNRNPA0, HNRNPA2B1, HNRNPDL, HNRNPL, HNRNPUL1, HOMER1, HOOK3, HP1BP3, HPCA, HPF1, HRAS, HRK, HROB, HS2ST1, HS3ST3A1, HSBP1, HSD17B11, HSF1, HSP90AA1, HSP90B1, HSPA13, HSPA1A, HSPA4, HSPA8, HSPB1, HSPH1, HUNK, IARS1, ID1, IDUA, IER2, IFNAR1, IFNGR2, IFT122, IFT38, IFT46, IFT81, IGFBP5, IGFBPL1, IKBIP, IKZF4, IL1RAPL1, IL20RA, ILKAP, IMMP1L, IMP4, IMPA1, ING2, INHBE, INO80C, INPP1, INPP4B, INTS2, INTS3, INTS6L, IP6K1, IP6K2, IQCK, IRAK1, ISCU, ISL2, ITGA7, ITGAE, ITGB1, ITGB3BP, IVNS1ABP, JMJD1C, JPT1, JUN, JUNB, JUND, KANSL2, KATNA1, KBTBD11, KBTBD2, KBTBD4, KCNAB3, KCNG1, KCNMB4, KCNQ2, KCTD12, KCTD5, KDELR1, KDM2B, KDM6B, KHDRBS1, KHDRBS3, KIAA1328, KIAA1549L, KIF11, KIF14, KIF15, KIF18A, KIF19, KIF20A, KIF20B, KIF22, KIF23, KIF24, KIF2C, KIF4A, KIF5B, KIF7, KIFC1, KIFC2, KIRREL1, KLF10, KLF11, KLF12, KLF6, KLF7, KLF9, KLHL13, KLHL35, KLHL7, KLHL9, KMT5A, KMT5B, KMT5C, KNL1, KNSTRN, KNTC1, KPNA2, KRR1, KRT10, KRTCAP2, KTN1, L1CAM, LAMA1, LAMTOR5, LAPTM4B, LARP4, LARP6, LBR, LDHA, LDLRAD3, LEMD2, LEPROTL1, LETMD1, LGALS1, LHFPL6, LIMA1, LIMCH1, LIN7B, LIN9, LMAN2, LMBR1L, LMBRD2, LMF2, LMNA, LMNB1, LMNB2, LMO3, LMO7, LNP1, LNPK, LONRF1, LOXL1, LPAR6, LPCAT1, LRIG3, LRP1, LRP12, LRRC23, LRRC24, LRRC26, LRRC49, LRRC58, LRRC59, LRRN1, LRRN3, LRTOMT, LSM1, LSM5, LTA4H, LTB4R, LTBP3, LTBP4, LTBR, LUZP1, LY6E, LYPLA1, LZTS3, MAB21L1, MACIR, MACROH2A1, MAD2L1, MAD2L2, MAF1, MAFB, MALSU1, MAP1A, MAP1B, MAP1LC3B, MAP2, MAP2K7, MAP3K11, MAP3K5, MAP3K6, MAPK10, MAPK14, MAPK8, MAPKAPK5, MARCHF1, MAT2A, MAT2B, MAU2, MBD6, MBNL1, MBNL2, MBOAT7, MBTPS2, MCAM, MCEE, MCL1, MCRS1, MCUB, MDH1, MDK, MED13L, MED21, MED29, MED30, MED8, MEMO1, METAP2, METTL1, METTL21A, METTL25B, METTL26, METTL3, METTL4, MEX3B, MFAP2, MFAP3, MFGE8, MFHAS1, MFN2, MFNG, MFSD11, MGAT1, MGAT4A, MGME1, MGMT, MGP, MGRN1, MGST3, MIB2, MICAL3, MICU1, MID1, MIDN, MIF, MINDY3, MIS18A, MIS18BP1, MKI67, MKNK1, MKRN1, MKS1, MLEC, MLST8, MLXIP, MMAB, MMGT1, MMP14, MMP16, MMS19, MNAT1, MND1, MOB4, MOCS3, MON2, MORC3, MORC4, MORF4L2, MPHOSPH9, MPPED1, MRLN, MRPL1, MRPL13, MRPL15, MRPL39, MRPL42, MRPL58, MRPS11, MRPS18B, MRPS2, MRPS28, MRTO4, MSANTD3, MSH5, MSI1, MSL3, MSRA, MT1F, MT2A, MTA1, MTA3, MTARC1, MTBP, MTDH, MTF1, MTHFD2, MTMR12, MTMR9, MTRFR, MTSS1, MTUS1, MXD3, MYBL1, MYBL2, MYBPHL, MYCBP, MYCBP2, MYEF2, MYG1, MYL6, MYL6B, MYO7B, MZT1, MZT2A, MZT2B, N4BP2L2, NAA16, NAA50, NAB1, NAB2, NABP2, NACA, NACA2, NADK2, NAMPT, NAP1L1, NARS1, NAV1, NBAS, NBN, NCALD, NCAPD2, NCAPD3, NCAPG, NCAPG2, NCAPH, NCBP2, NCKAP5, NCKAP5L, NCOA2, NCOR1, NDC80, NDE1, NDFIP1, NDUFA12, NDUFAF3, NDUFB2, NDUFB9, NDUFC2, NEDD1, NEIL3, NEK1, NEK2, NELL2, NEMP1, NEMP2, NEUROD1, NEUROD6, NFIB, NFIC, NFKBIA, NFU1, NFYB, NFYC, NHLH1, NHLH2, NHLRC3, NIBAN1, NIF3L1, NIN, NIPAL3, NKAIN3, NKAIN4, NMI, NMU, NNAT, NOC4L, NOL7, NPB, NPHP3, NPIPA1, NPPA, NR2F1, NREP, NRF1, NRM, NRN1, NRSN2, NRXN1, NSD2, NSD3, NSMAF, NSMCE2, NSMCE4A, NTAQ1, NUAK1, NUBP1, NUCKS1, NUDCD1, NUDT21, NUF2, NUP107, NUP37, NUP43, NUP54, NUPR1, NUSAP1, NVL, NXPH4, OAZ1, OAZ2, ODC1, ODF2, OGFOD2, OIP5, ORC6, OS9, OSBPL8, OST4, OSTM1, OTUD6B, OXR1, P4HB, P4HTM, PA2G4, PABPC1, PABPC5, PACS2, PAG1, PAGR1, PAM, PARPBP, PAX6, PBK, PBX1, PCBP1, PCBP2, PCDHB15, PCDHB16, PCDHGA3, PCGF2, PCLAF, PCMT1, PCSK1N, PCYOX1L, PDCL, PDE1A, PDE7A, PDF, PDHX, PDK2, PDXP, PDZD8, PEBP1, PELI1, PEX2, PFDN1, PFDN5, PFKL, PFN2, PGF, PGLS, PGM3, PHF20L1, PHGDH, PHLDA1, PHPT1, PHYKPL, PIBF1, PIDD1, PIF1, PIGF, PIGP, PIM1, PIM3, PIMREG, PINX1, PIP4P2, PKD1, PKIA, PKM, PKMYT1, PKN3, PKNOX1, PLBD2, PLEKHA3, PLEKHA8, PLEKHF2, PLEKHG3, PLK1, PLK4, PLOD2, PLPBP, PLPP5, PLXDC2, PMAIP1, POC1A, POC1B, POLB, POLE, POLR2E, POLR2J2, POLR2J3, POLR2K, POLR2M, POMT2, POP5, POR, POU3F2, POU3F3, PPA1, PPHLN1, PPIA, PPIF, PPM1D, PPM1H, PPME1, PPP1CC, PPP1R12A, PPP1R14B, PPP1R15A, PPP1R16A, PPP1R17, PPP2CB, PPP2R3C, PPP3CB, PPP4R1, PRC1, PRCD, PRDX4, PRELID1, PRIM1, PRIM2, PRKAB1, PRKAG1, PRKCSH, PROX1, PRPF4, PRPF40A, PRPF40B, PRR11, PRR35, PRRT2, PRRX1, PSAP, PSAT1, PSD3, PSIP1, PSKH1, PSMB9, PSMD13, PSMD14, PSMD9, PSME1, PSRC1, PTAR1, PTBP1, PTBP3, PTDSS1, PTGES3, PTGR3, PTK2, PTMS, PTN, PTP4A2, PTPN11, PTPN4, PTPN9, PTS, PTTG1, PTX3, PUF60, PUS1, PWP1, PXMP2, PXN, PYCR1, PYCR3, R3HDM2, RAB10, RAB1B, RAB21, RAB26, RAB2A, RAB31, RAB32, RAB35, RAB3IP, RAB5B, RAB5IF, RAB9B, RABIF, RABL3, RAC1, RACGAP1, RAD18, RAD21, RAD51AP1, RAD54B, RAE1, RAI14, RALA, RALBP1, RALYL, RAN, RANBP1, RANGAP1, RAP1B, RARRES2, RARS1, RB1CC1, RBBP6, RBIS, RBM10, RBM12B, RBM22, RBM23, RBM25, RBMS3, RBMX, RBMX2, RCC2, RCN1, RCOR2, RDM1, RECQL4, REEP4, REEP5, RELT, RERG, REST, RETREG2, RFC1, RFC5, RFESD, RFX3, RGP1, RGS20, RGS9, RHEBL1, RHNO1, RHOBTB3, RHOC, RIBC2, RIC8B, RIDA, RIF1, RIMS3, RLIG1, RNASE4, RNASEH2A, RNF10, RNF11, RNF111, RNF114, RNF122, RNF139, RNF167, RNF170, RNF185, RNF187, RNF19A, RNF24, RNF26, RNF34, RNF41, RNF43, RNF44, RNH1, ROBO1, ROCK1, ROR2, RPAP3, RPL30, RPL39L, RPL41, RPL6, RPL7, RPL8, RPLP0, RPN1, RPN2, RPS20, RPS26, RPS27L, RPSA2, RPTOR, RRAGC, RRBP1, RRM2, RRP7A, RSRC2, RTF1, RTKN2, RTL10, RTL8A, RUNX1T1, RXYLT1, RYK, S100A10, SACK1D, SACS, SAP130, SAPCD2, SARAF, SARNP, SART3, SAT1, SAXO6, SBDS, SBNO1, SBSPON, SCAF11, SCARB1, SCD5, SCFD1, SCOC, SCRG1, SDC2, SDCBP, SDF2, SDF2L1, SDK1, SEH1L, SELENON, SENP6, SEPTIN11, SEPTIN3, SERTAD4, SET, SETD1A, SETD1B, SETD4, SF1, SFRP1, SFRP4, SFSWAP, SFT2D3, SFXN5, SGF29, SGO1, SGO2, SH2D3C, SH3BGRL3, SH3GL1, SHARPIN, SHD, SHF, SHMT2, SHPRH, SIAH1, SIGIRR, SIN3B, SIRAL2, SKA1, SKA3, SLC16A2, SLC16A7, SLC19A1, SLC1A2, SLC1A3, SLC1A5, SLC20A1, SLC20A2, SLC22A17, SLC25A25, SLC25A27, SLC2A4RG, SLC30A1, SLC30A5, SLC35A4, SLC35B2, SLC35E3, SLC35F3, SLC35G2, SLC37A1, SLC38A1, SLC38A2, SLC39A14, SLC39A6, SLC3A2, SLC48A1, SLC4A4, SLC4A7, SLC75A1, SLC7A11, SLC7A5, SLC7A6OS, SLC8A1, SLC8B1, SLF1, SMAD1, SMARCC2, SMARCD1, SMC2, SMC3, SMC4, SMCHD1, SMIM10, SMIM19, SMIM7, SMOC1, SMTN, SMU1, SMYD2, SNAP47, SNCB, SNN, SNRNP35, SNRPF, SNRPG, SNX5, SOBP, SOCS2, SORBS3, SOWAHC, SOX11, SOX5, SPA17, SPACDR, SPAG5, SPAG9, SPARC, SPATA2L, SPATA6, SPATS2, SPATS2L, SPC24, SPC25, SPDL1, SPIDR, SPIN4, SPON2, SPOPL, SPPL3, SPRED1, SPRING1, SPRTN, SPTBN1, SQLE, SQSTM1, SRGAP1, SRP9, SRPX, SRRM4, SRRT, SRSF10, SRSF12, SRSF5, SRSF9, SSNA1, SSR2, SSX2IP, ST18, ST8SIA1, STAM2, STAU2, STEAP3, STK17A, STK3, STK36, STMN1, STMN3, STMN4, STRN, STX16, STX18, STX2, SUCLA2, SUMO3, SUN1, SUPT20H, SUV39H1, SUV39H2, SWI5, SYPL1, SYT1, SYT11, SYT6, SZRD1, TAC1, TACC3, TAF5L, TAF8, TAFA5, TAGLN2, TAGLN3, TAOK3, TAP1, TAPBP, TARBP2, TATDN1, TATDN3, TBC1D15, TBC1D2, TBC1D22B, TBP, TCEA1, TCEAL7, TCF12, TCF4, TCHP, TCOF1, TCTN1, TDG, TECR, TENT5A, TEP1, TERF1, TFAP2A, TFCP2, TGFBR1, TGS1, THAP1, THAP4, THOC3, THOP1, THRAP3, THSD7A, THUMPD2, THY1, TIA1, TIFA, TIMELESS, TIMM44, TIMP1, TIPE1, TLCD3B, TLNRD1, TLX3, TM2D1, TM9SF2, TMA7, TMBIM1, TMBIM6, TMCC1, TMCC3, TMED2, TMED7, TMEM106C, TMEM109, TMEM11, TMEM116, TMEM120B, TMEM141, TMEM167A, TMEM168, TMEM170A, TMEM18, TMEM223, TMEM245, TMEM248, TMEM25, TMEM254, TMEM258, TMEM263, TMEM44, TMEM51, TMEM65, TMEM68, TMEM70, TMEM91, TMPO, TMSB10, TMSB15A, TMSB4X, TMT1A, TMTC3, TMX4, TNC, TNFAIP3, TNFRSF12A, TNIP1, TNPO2, TOMM5, TOP1MT, TOP2A, TOP3A, TOR1A, TOX3, TP53I13, TPCN1, TPD52, TPM2, TPM4, TPX2, TRA2B, TRAK2, TRAM1, TRAPPC3, TRAPPC9, TRIAP1, TRIM2, TRIM33, TRIM36, TRIM44, TRIM47, TRIM66, TRIOBP, TRIP11, TRIP13, TRIQK, TROAP, TRPC4AP, TRPS1, TRPT1, TSC22D4, TSFM, TSHZ1, TSPAN3, TSPAN31, TSPO, TTBK1, TTC36, TTI2, TTK, TTLL7, TTYH2, TTYH3, TUBA1A, TUBA1B, TUBA1C, TUBB, TUBB2B, TUBB4B, TUBB6, TUSC3, TWF1, TWSG1, TXNDC12, TXNDC15, TXNRD1, TYMP, TYMS, TYRO3, TZMP1, U2SURP, UBAC2, UBC, UBE2C, UBE2D2, UBE2E3, UBE2I, UBE2N, UBE2S, UBE2T, UBE2V2, UBE2W, UBE3B, UBQLN1, UBR5, UCP2, UGT8, ULK1, UQCC6, UQCRB, URB1, USF2, USP1, USP14, USP22, USP30, USP4, UTP15, UTP20, UTP23, VANGL1, VAPA, VDAC1, VDAC3, VEZT, VIM, VPS28, VPS29, VPS36, VPS37A, VPS37B, VWA1, WAC, WAPL, WASF2, WASHC3, WASHC4, WDFY2, WDR19, WDR36, WDR41, WDR47, WDR83OS, WEE1, WSB1, WSB2, WTAP, WWC3, XBP1, XPOT, XRCC2, XRN2, YAF2, YARS1, YBEY, YBX1, YEATS2, YEATS4, YIF1B, YIPF2, YJU2, YTHDF3, YWHAH, YWHAZ, YY1, ZBTB1, ZBTB10, ZBTB18, ZBTB38, ZBTB48, ZC2HC1A, ZC3H12C, ZC3H3, ZC3H4, ZC3H7A, ZC3H8, ZCRB1, ZDHHC13, ZDHHC9, ZEB2, ZFAND1, ZFAND3, ZFAND5, ZFC3H1, ZFP82, ZHX1, ZIC1, ZIC2, ZMAT1, ZMYM1, ZNF10, ZNF180, ZNF195, ZNF205, ZNF254, ZNF268, ZNF300, ZNF326, ZNF395, ZNF446, ZNF483, ZNF484, ZNF519, ZNF623, ZNF625, ZNF66, ZNF664, ZNF677, ZNF7, ZNF704, ZNF706, ZNF714, ZNF749, ZNF787, ZNF804A, ZNF814, ZNF821, ZNF827, ZNF84, ZNF875, ZNG1B, ZRANB3, ZSCAN1, ZSCAN16, ZWINT, ZYX
